Source: Rummagene, which extracts columns of genes from supplementary tables. Genes are given as human symbols even where the study used another organism, and not in the table's order.

Genes (215): CTSA, BRIP1, DDX59, COL6A3, ARHGEF9, FKRP, MYO7A, FASTKD2, DLL4, THOC2, PTPN11, ZNF469, PUF60, SNX14, ZNF711, LHX3, ADNP, CACNA1A, SMG9, DLD, PHOX2B, GALNS, TTI2, USP9X, ALG13, CNGA3, CYP27B1, NDUFS1, SAMHD1, LAMA2, GRIN2B, TUBA1A, CEP164, RNASEH2B, AGL, SUMF1, COQ8A, SLC3A1, KCNB1, DSE, SCN5A, SUOX, MRE11, COL5A2, CHRND, UFSP2, ATRX, NUDT2, MYO18B, KANK1, SRPX2, PTH1R, TNFSF11, ELN, FLNC, CEP152, EDN1, MECR, GALT, ALG11, AGPAT2, CWF19L1, LARS2, SEPSECS, COG6, ITPR1, RAB3GAP1, PSAP, DACT1, SLITRK6, PLA2G6, UGDH, PRUNE1, SPG11, FBXL4, COX15, ITPR3, C12orf57, RIT1, ATP8A2, POMC, WNT1, FOXL2, SYP, SOX5, HUWE1, MSH2, UBR1, GAD1, COL2A1, KCNQ2, MYO5A, CHD7, MAB21L2, MPDZ, DHTKD1, SLC36A2, GRIN2A, MLYCD, HDAC8, MYT1L, COL10A1, SPTA1, G6PD, METTL23, KCNA2, KRT74, MALT1, PEX5, ATF6, ASXL3, ADK, PRX, COQ8B, PHYH, ECHS1, SGSH, HNRNPA1, WDR62, TBCD, MAN1B1, GRM1, ADA2, TRMT10A, NTRK1, ARID1B, SLC9A3, TJP1, MECP2, EPCAM, WASHC5, POLR1A, UNC80, BTBD8, LARP7, CC2D1A, TGFBR1, ADAT3, SMPD1, TUBB2A, MAG, PCCA, PGAP3, INPP5E, NPR2, NPHP3, TTN, PARS2, DMD, KIF11, SLC25A22, SLC17A5, KCNK3, ABCB4, CPLANE1, ERCC6L2, ETHE1, PIEZO2, DCAF17, GTPBP2, CLDN16, SLC13A5, PRG4, SOS1, CASK, ITGB3, PTRH2, COQ2, IFT172, GABRB2, CNGB3, ASNS, RFXANK, ECEL1, CTNNB1, SCN1A, RAB33B, KDM5C, WFS1, XYLT1, WNT10B, VPS13B, TMEM231, KIT, MCOLN1, OTOF, FAT1, CUL4B, SPAST, GLI2, LTBP2, WDR35, XYLT2, NR2F1, MASP1, RNASEH2A, LPAR6, TCOF1, CCN6, CERT1, ALMS1, CYP21A2, FLG2, LRSAM1, SERAC1, IHH, EIF2B2, GBE1, RUNX1, ELAC2, SLC2A10, DEAF1, RPGRIP1, ABCC2, MKKS
Column: 12920_2020_743_MOESM3_ESM.xlsx-Sheet1-Gene
Caption: (P/LP), a variant of uncertain significance (VUS) or benign according to the ACMG criteria [1**3**]  Additional file 3

Genes (40): SRPX2, LAMC3, MCOLN1, G6PD, ATAD3A, FGFR3, F8, KDM5C, MYO7A, WARS2, HBB, DSC2, GALNS, ITPR1, IFT172, CLN8, SKIC2, C6, GBA1, MYO18B, PHYH, RAG1, DHTKD1, COASY, SUMF1, LZTR1, ERCC6, COL6A2, PIK3CD, CYP2U1, GCSH, TGFBR2, MRE11, NECTIN1, ERCC6L2, ROBO3, RFXANK, ADD2, PTH1R, XYLT1
Column: 12920_2020_743_MOESM3_ESM.xlsx-Sheet1-Gene_2
Caption: (P/LP), a variant of uncertain significance (VUS) or benign according to the ACMG criteria [1**3**]  Additional file 3

Paper: PMC7368798
